Source: Rummagene, which extracts columns of genes from supplementary tables. Genes are given as human symbols even where the study used another organism, and not in the table's order.

Genes (30): ALKBH5 CBLL1 EIF3A ELAVL1 FMR1 FTO G3BP1 G3BP2 HNRNPA2B1 HNRNPC IGF2BP1 IGF2BP2 IGF2BP3 METTL14 METTL16 METTL3 METTL5 PRRC2A RBM15 RBM15B RBMX VIRMA WTAP YTHDC1 YTHDC2 YTHDF1 YTHDF2 YTHDF3 ZC3H13 ZCCHC4
Column: 13045_2021_1173_MOESM1_ESM.docx-0-Official_symbol; 13045_2021_1173_MOESM1_ESM.docx-1-M6A_regulators
Caption: The workflow is displayed in Fig. **1**  Additional file 1. Supplementary Tables

Genes (8): ALKBH5 G3BP1 GAPDH IGF2BP3 METTL5 RBMX YTHDF3 ZCCHC4
Column: 13045_2021_1173_MOESM1_ESM.docx-3-Gene_Name
Caption: The workflow is displayed in Fig. **1**  Additional file 1. Supplementary Tables

Paper: PMC8579518
